Paper: PMC9197117
Source: Rummagene, which extracts columns of genes from supplementary tables. Genes are given as human symbols even where the study used another organism, and not in the table's order.

Column: fonc-12-879848.nxml--DNA_methylation
Caption: focuses on several common and proven effective DNA methylation indicators for CRCs, shown in **Table 1**  Potential DNA methylation seen in colorectal cancers (CRCs)SFRP1SFRP2SFRP4SFRP5SDC2HPP1HLTFSEPT9BCAT1NPY
Genes (9): BCAT1 SDC2 HLTF SEPTIN9 SFRP4 SFRP1 SFRP2 NPY SFRP5
